Gene lists read by software from the paper's tables and supplementary files (Rummagene). Names were converted to human gene symbols, whatever the organism studied; row order is not kept.

Genes (26): CADM2 CD163 CTSS DLC1 EEF1A1 EGFLAM EPS8 F13A1 FMN1 FRMD3 FRMD4B FTL LYZ MRC1 MYH11 NRXN1 NRXN3 PLA2G5 RBM47 RBPJ S100A8 S100A9 SHISA9 TMSB4X XKR4 ZFHX3
Column: 41467_2023_43003_MOESM1_ESM.pdf-0-CARMIN

Paper: PMC10799021
